Paper: PMC10559315 (part 3 of 7)
Source: Rummagene, which extracts columns of genes from supplementary tables. Genes are given as human symbols even where the study used another organism, and not in the table's order.

Column: NIHMS1928283-supplement-2.xls-Pred_Genes_Resting_not_Arrest-predicted_linked_genes
Caption: contained 161,800 ATAC features on average, including >200,000 unique peaks (Figures 1 and S1A-S1D; **Table S1**)
Genes (1838): CLTRN TCERG1 TMEM259 VPS4A ZNF395 MARK2 YIF1A NFATC3 NMUR1 CS EFTUD2 H3-3A CAPN2 XPOT MPV17L2 SWAP70 ADPRM CDK19 CMIP ID2 NFKBIE BORCS8 DDX3X MCHR1 PABPN1 TEX44 BRD2 STN1 SMARCE1 IRF5 SRM GRSF1 HSPA13 ANKRD12 RCOR1 CALM3 ZDHHC14 FMC1 PEX1 CD58 TRPV2 SLC25A42 ILF2 VPS26A RASGEF1B QRICH1 TMEM59 EMILIN2 CHTOP EEF1A1 SERTAD2 CELA3A TSEN34 ZNF628 RHEX BORCS5 SACS ING3 RALY NPBWR2 TPT1 BLK DHODH RUSC1 SLTM FBXO46 EIF2AK3 EEPD1 GATAD2A DDIT4 CNST GPCPD1 EBAG9 THAP5 ZNF7 HAUS3 ERV3-1 RPS19 STARD4 MRPS27 MEF2C RAD23B CAMK2D SPG21 UBR2 ACIN1 MAPK7 WNT10A CEP95 TM2D2 LRCH4 CCR7 CIPC PIK3R2 MTX1 ARV1 PPP2R1A SEC14L1 CTSH CEP85 PDCL3 RWDD1 DUSP5 LGALSL WAC HIVEP3 SEC16A SUMO3 AMY1C TGFBR1 ACAP2 HBP1 GOLGA5 BTG2 NADK SNRPD2 DBP C16orf46 TNIP1 LRRC37A3 CREB1 TIPE1 TDP1 LIPT2 PCGF1 TBL2 TCF3 COX14 PIP4K2B MGLL ZNF627 APOBEC3B ZBED5 NFE2L1 ZNF837 GOLIM4 RNF139 LRFN3 PPIB BACH2 TIMM44 SSB ANKHD1 PLA1A PTGES2 RNASEH2B MAP3K8 SLC66A3 CCNT2 PRKRA DDOST AKAP8L ITGAM ZFP91 RAP2A ZDHHC5 UBE2I RTN4 HDIP1 VAPA IFT122 APLF CEP120 FAM86B1 APOBEC3H ERG28 EBI3 PRCC ZSCAN32 BARD1 RAB10 XPR1 SH2D3C SCYL1 ACTR2 MPP7 TNFAIP1 MLF2 MAPK1IP1L PLEKHG2 TRMO TOR1AIP1 SELENOF STK11 PITRM1 CDC14A ACO2 KLF13 EIF2AK1 PPP1R9B ANXA2R NIFK RANBP10 IRF1 TBC1D8 RFX1 RANGAP1 RPS26 GRK6 PPOX POLD4 ARHGAP24 TENT4B GLDC KDM3A HNRNPD PHF12 PRKACA HNRNPU COX20 FNIP1 ABCB8 WDFY2 LRIF1 GMPS FASN GPSM3 WDR47 STARD5 ARRDC3 HNRNPL AKIRIN1 SP4 CENPM RAB3A RNF225 MAPRE2 NKTR CD44 CDC27 PRR13 MSMO1 MYO9B SNX11 RPL13A KPNA2 IQGAP1 AHI1 RPL18A PRMT5 ZC3H12D PARS2 FBXO33 FHOD1 FNBP4 TRAM2 HNRNPK ST6GAL1 LARP4B EPB41 RAB28 PPP2R5C CCNT1 WDR74 HRK RSRC2 ZNF250 COMMD3 PJA2 MAP3K14 ACD PDHB SLC2A8 NDUFV3 ECE1 PPP1R15B MAP2K3 KMT5C CREM EPOR KCNRG PTRH2 ATP23 ZBTB17 ETFDH C1GALT1 ARID1B KDM6B ATP9B NEB DHX35 KANSL1 ISOC2 TM2D3 FOXO1 MANF GBGT1 PRPF40A SP2 TRMT1L HNRNPH3 DRC8 CEP126 RFTN1 CD81 C1orf50 TMEM150A CNPPD1 RAB11A GNPTG RAB13 THRAP3 MOB3A RPRD2 FXR2 SF3B1 RAB40C PCBP1 LSG1 ACTR1B ATF7 PMM1 LRRK2 HERPUD2 NOP56 TOM1 EIF4B TIGD2 CHD9 VPS4B NUDC ADRA2C C11orf52 PUM2 USO1 POU2F2 MYH9 MTSS1 KPNB1 SEC23B PTPRS ST6GALNAC4 ZCCHC17 MLH1 TPR GTPBP1 ASF1B CC2D1B P4HA1 ARRB2 HNRNPR CENPX TENT5C CARS2 ADISSP BCLAF1 ARID4A ZFP41 ZBTB3 GLRX3 IPO13 GRPEL1 NTAQ1 BBS12 NFATC2IP TOX4 TBCCD1 ZNF740 CSTF1 NFATC2 LSM4 COX8C GPR68 ALOX5AP PSMD8 PPP1R11 TMEM39A DENND11 ODC1 MAX UBTF BRI3 SH2B3 CLTC GRB7 TXNDC16 CEP43 ST3GAL1 DEGS2 LSM14B OTUD4 STARD9 OXSR1 SMIM47 RASGRP3 HPDL JOSD1 PDXP INPP5A GGA1 TRAF2 TCF19 TOMM20 MEPCE ZNF589 HNRNPC CD82 PCBD2 CDH1 LRRC37A ZBTB18 RAB1A ABLIM2 HIVEP1 ACLY RIPOR1 PHB1 USPL1 COQ10A HDAC7 ZFYVE21 PABPC1 NFKB1 STT3A MAMSTR COX7A2L TSPAN17 SGIP1 SIPA1 MED19 C15orf62 VKORC1L1 TUT4 CARM1 SPEN KPNA3 SIN3A CA5A TUBB4B KCTD7 KLF3 SETD3 FUZ NASP SERTAD3 KLF6 CCR6 DAD1 GSAP PNN MIS12 SNRNP70 DIABLO QTMAN POMT2 GNPTAB DPY19L1 CAMTA2 RAB8A PAN2 LRRC8D GSK3A STK40 ZBTB7A KLC2 CDS2 SCO2 ZBTB44 DUSP10 FURIN TMEM205 CLIC4 ABHD17B DZIP3 ETF1 FAM187B ATF2 CREB3L2 ENSA COPZ1 MAP1LC3B CETN3 NFKBIA NGDN MYC MATN1 HNRNPUL2 DDX17 SRSF2 MAP9 RHOA TSSC4 PLEC EIF3J AK7 ZNF664 NFAT5 EVI5 EEF2KMT IRF2BP2 ADSS2 ZNFX1 BCL3 CD74 SCAF11 IFT25 HS3ST3B1 NANOS3 ANKRD11 HMGCR FHIP1B TMEM52 TAF8 SIRAL2 UBFD1 RAP1A CXXC1 TOP1 SSPN SDE2 ATP5ME PPP4R3A LCP2 SIPA1L3 CLN6 ZDHHC12 AGBL5 PPP1R21 TAF12 BET1L FMNL1 DENND5B IER5 PIN1 TPCN2 DYNC1H1 FBXO11 ATAD2B ARHGEF3 RNF5 FAM20B FDXR TMED4 CDC42BPG MBOAT7 PPP2R2D RETREG3 VPS26C MAPK8 ZNRF2 NAPA NCK2 HSCB ZNF444 TARBP1 PHF19 DACT3 MIDEAS DCAF1 LRRC8B CHCHD7 RER1 CCT3 EIF1 PAGR1 MYO1G TRIM7 GRHPR NUAK2 NUDT2 HPS1 FAAP20 CEP19 MTMR6 PLK3 NPM1 PARD6B KATNB1 ZNF787 ZBED4 BID RHOQ DMAC2L CTCF TRAPPC9 LY9 COQ8A PTK2B BPHL VDAC2 SLC4A7 ZBTB25 ZNF341 CYP2W1 UBE2Z ECI2 PTBP1 BMP2K C6orf62 SH3BP1 JUNB DEAF1 MANBA KRAS REV1 CDV3 POLR2I HMGCS1 NOCT NEK6 CROCC TEDC1 WRNIP1 TTYH3 MADD RBM15 TRIM28 SARS2 CRY2 YPEL1 CKS1B CYTH1 KLF12 NR4A3 PCM1 ADA2 DNAJB1 RNF223 DOLPP1 FAM76B PRSS8 PLXNC1 NUP98 ARMC10 SNAPC2 CHRAC1 LIPA ACTR3 RAB35 RBM39 GTF2A1 GARNL3 FNBP1 SRSF10 DENND4A HSPH1 CLDND2 RNF157 ARF1 GSG1 TMEM53 GATA5 FASLG CACFD1 FXYD2 ALKBH5 PCGF5 SH3GLB2 CEP68 EXOSC5 LPIN1 PPP2CA NSD3 PLEKHF2 AMZ2 DDIT3 CYBA SETBP1 MAP4 ST13 FLNA ZNF775 IFRD1 SNRPA THAP1 NEU1 INAFM1 SLC25A33 SLC45A3 METAP1 ZNRD2 AGO2 TSC22D1 CASP9 UBE2M CNOT1 KDM2A CCNE1 MIDN HRAS KAT6A ZNF687 DNAH1 NRXN2 ERVMER34-1 TIPARP NINJ1 ABCA5 ZNF557 TNRC6B SPAG7 PPP1R3E CNPY2 DUSP1 NUCLEOLIN INTS3 CDK10 CNOT4 SLC30A1 IRF2BP1 CACTIN DCAF17 PHF10 TTF2 NOLC1 NCAPH2 SAFB2 SWI5 INTS10 NAA16 CXCR4 LSS RFX5 NFKB2 SRCAP TMEM156 SHISAL2A MORC3 NDUFA6 ZFAND4 CEP131 BABAM1 SMIM7 MZB1 TBC1D10B EIF4G2 SLC39A6 SWT1 BTRC THNSL1 TARBP2 NEURL4 STX5 ZNF80 KMT2E NABP1 CCDC107 CHAF1B ICAM1 STOML2 H4C16 DDX18 REEP6 DEDD2 DCAF7 UBP1 HNRNPA3 CAGE1 RPP40 EDEM3 CIRBP TPGS1 HMG20B BHLHE40 NCOA2 HAPSTR1 ZNF565 TMEM218 TOR2A ADD3 PPM1B UBASH3A KMT2C ANAPC15 KAT2B SMDT1 TMEM250 USP14 ISYNA1 DERL3 TMEM11 ATF3 LAP3 MLEC IL40 STK35 CDC42EP5 SLC25A6 EEF2K KIFC1 VIM CARNMT1 LY75 POU2AF1 ARF4 DENND3 OSGEP ZFAND2B ASXL2 TNFRSF18 MTMR4 GPR146 AAGAB SREBF2 BICDL1 CAPZA2 PSMD3 ZNF335 HMGN1 ALDH16A1 KDM4B SPIB IQSEC1 DOP1B CYTH2 ZNF143 SERTAD1 PIK3CD INPP5D DRC3 TMCC1 ZFAND2A PRMT1 MFN2 LMNA AZIN2 PTPDC1 RAB3C ZNF574 CLIP2 KDM4A GORASP2 MEX3A CTNNB1 DESI2 FOSB SESN3 LYSMD4 UQCC2 ITIH1 PTPA PKNOX1 MIMS1 ZBTB24 FNDC3A SMG1 CTIF RAB5B UCP2 MAPK1 MIB2 CDKN2D POLDIP3 NEK8 SH3BGRL3 PIK3CA YJU2 RAB6A RANBP9 VPS13A RPS12 MKI67 HSP90AB1 MNT HEXIM2 WHAMM PEG10 TP53INP2 FOXO3 HSPA14 ABTB2 HIP1 ODAD3 PURB PDE8A TNFRSF13B B9D2 UBAP2 MYO9A DNAJB5 RPL27 PKM KHSRP TLE3 CACYBP GATAD2B TESK2 ATXN7L3 ZFP36L1 ACADVL KDM7A H2AZ2 SUCO RAVER1 MLST8 RBM23 GOLGB1 C2orf42 TAOK3 ELOC ALG12 B3GNT3 VPS35 TIGIT ORMDL2 MEF2D ERCC4 CD5 DOHH GALNT2 RAP1B STRN PURA FAM161A HES1 USP42 IMPA2 FBXL12 METTL13 BCAS3 CDC25C PARP2 FARS2 STAB2 SUPT3H PES1 EP300 DGKZ HERC4 HNRNPUL1 PPIF TSSK3 OGDH PPP1R15A ATP5F1E GM2A USP12 SIRT2 EHBP1 KMT2B SPMIP4 BCL2L1 DCAF11 RASSF2 PAICS CNOT6L IFFO2 PNMA2 ZXDC SCAND1 EMD DNAJC21 JADE2 MELK MON2 RSBN1 ARID1A ABR BAG6 ATOSB SPTAN1 FOS RBM4 PROC PAWR MAP1A MRPL48 NADK2 ENPP6 MZF1 CALR GNG2 MZT2B BICD2 ANKRD39 TMEM50B REL LRIG1 CDC42EP3 RBM38 IFNGR2 CNOT9 CRYZL1 CLEC16A KIF27 RFX3 STAT3 KPNA4 MAP3K1 OPA3 ELOF1 TBC1D10A VSIR ZNF77 TPCN1 SEC61A2 CHMP4B GRK5 PALM2AKAP2 TCFL5 HYOU1 TADA1 CABLES1 ARNT TCAIM FKBP2 PLLP PBX3 LIMK1 TMEM97 STRBP CALML6 RERE BAD SP1 RHOG AP3D1 GPBP1 PRR14 MSH6 CREB3 RAPGEF1 MTCH2 EIF2A RHOF EGR3 VPS35L RHEB THAP8 XTBD1 SRRT POLG TRAF1 MRPL34 S100A2 UBE4B FAM174C BIRC3 TRAPPC8 TMEM65 BASP1 CKAP4 TSTD2 CETP LRRC27 SYTL3 NF2 CAND1 RPS24 RPLP1 TXNDC11 TBC1D2B RPS6KA5 SWSAP1 KIF2C ASMTL CDK4 EXTL3 SIAH2 SMC3 UVSSA DFFB MYO15B BRF1 YY1 LARP1 YWHAQ AAMP HMGA1 HILPDA SLC25A19 RAI1 SLC25A45 MRPS18B CTNNBIP1 HDAC4 NAA38 PCNX3 CD55 SP100 BCL2L11 PIP4P1 SMNDC1 RPS16 AP3M1 CPEB4 G3BP1 PELI3 NPHP3 UBE2L5 NEMF EEF1G TIMM22 ZNF33A TRAPPC6A PGRMC2 DHRS13 PGD SLC25A28 MXD4 FRMD8 WDR19 KMT2A TCTN3 TMEM18 RHEBL1 ZMIZ2 TESK1 SOCS5 TMEM87B ITPKC SRL POU2F1 ALG1L2 DUSP4 ABHD2 GTPBP6 E4F1 PWWP2A F13A1 SPAG4 CEP192 FBXW7 JUN HSPA5 ERCC1 RPS3A GSTO2 FOXN2 HERPUD1 KSR1 NDUFAF8 HDAC1 MTFP1 CALCOCO1 GPR108 ELOVL5 PPCDC FER PTP4A1 ELF2 MOSPD3 PTPN2 IDI1 MAP3K2 SGPP1 B9D1 JUND KCNN1 GNAI2 NFYA ARRDC2 POLD1 CRELD2 SAMD4B FAF2 MTOR PSAP RRP9 CD83 WDR91 PANK3 FOXD4L6 EHD1 PSME3IP1 RAB14 NUFIP1 NOP16 EIF5 DYRK1A EZR METTL9 RAPGEF6 FAM90A1 PRSS2 DYNLL1 SPTBN1 REXO1 BLVRB ARFGAP2 NUMB MAP4K1 WSB1 HSPA8 P4HB RPS11 PAF1 RBBP6 BTD ESRRA NQO2 C14orf93 WARS2 CCAR1 RPLP2 ABHD5 AFG3L2 ZSWIM6 FAAP24 MTA2 CDK5RAP3 PHRF1 RHBDD3 LMBR1L HHAT FCMR USP36 BZW1 FAM20C IL6ST SLC33A1 GPER1 PPP2R5A UPP1 STIP1 ACSBG2 AXIN1 ARHGAP31 ZNF497 DRAP1 ZNF706 C1orf159 YWHAG WNT7B EEIG1 DHX34 UFSP2 RTP5 NUB1 SIVA1 IRF2BPL NEDD4L DUSP22 MAML1 CHTF18 PIAS4 CCNYL1 SETD5 CFAP418 CNOT8 UACA FRG2C SH3TC1 LIAS SMARCB1 PLEKHM1 HNRNPF CASP8 ALDH3B2 WDPCP PLAAT2 ZFP36L2 SEC22C SND1 SYNRG CYLD PPP1CB GADD45B TRMT61A RFFL TMUB2 RBFA NMT2 SAR1A POLD2 PREX1 BAZ1A JPH2 IZUMO4 SYVN1 CYBC1 PCIF1 TRIM24 NTMT1 CAPN15 CDC6 BAZ1B RUNX3 ANKRD27 RSU1 REEP3 KIF22 FAM185A TEF CAMTA1 DXO RNF138 USP22 H3-5 USP3 GSDME ADAMTS7 UCKL1 LMO4 ESYT2 PHF3 PDCD10 SUN5 SETDB2 MAP6 CHD7 ZNF750 SEC11C HSPA9 TP53I11 ANGPTL6 FPGS ELL3 TFE3 LFNG PRMT3 SARAF GLRX5 RPS6KA2 RARA ARRDC1 SLC39A13 SFR1 TLCD2 INTS6 HAUS8 CCNL2 TOB1 ARL4D RELB SGO1 RPLP0 ATF7IP BACH1 OGA ARL2 SPIDR MAN1B1 PER2 C6orf120 MYL11 HSPD1 PDCD5 PRKX PSMC4 MARF1 FIZ1 RNF7 FEM1C GRK3 CACUL1 NT5C3A CHST15 PPP4R3B FLYWCH2 IFIT3 CARD19 TIGAR HNRNPA0 LPCAT1 RBM4B AASDHPPT NUDT16L1 IFT27 HINT2 MMS19 KANSL3 UNK DNAJB12 DPP7 LSR HLA-DRB1 FGGY TAPBP PRKAG2 GSDMA PLCD1 NHEJ1 AKT2 UBE2D3 ATP5F1B PRRC2A LONP1 FBXO31 AMZ1 MEGF8 ATP13A1 KDM8 COX4I1 MTMR12 COPS4 MAP3K9 BKGD ST20-MTHFS IGSF8 GNGT2 CDC73 ZNF692 AKTIP GABARAP COMMD8 VMAC EIF5A FADS3 LIN52 ADO IL24 SNRPD3 UBE2Q1 AP3M2 NFYB CPLX1 CERS5 SMARCA4 CANX DCAKD ROM1 SUMO2 SMIM2 CDCA4 SACM1L SDC3 HIF1A MYL9 WDTC1 ARPC5 SEC61B SEH1L SRRM1 DCXR DNM2 NUDCD2 PTMA DCAF15 SIRPA HOMEZ RPIA NSD1 RNH1 TRIM41 NTNG2 CYP11A1 PPP3CA TWSG1 P2RX1 RGS2 NDEL1 ING2 CTPS1 IGBP1C RALGPS1 BCL2 NEK10 TFB1M PYCR3 PGP CIC TRIM37 THAP9 ZNF473 PDIA4 OS9 MRGBP ADAMDEC1 TACC1 DOT1L LGMN UVRAG ZBTB2 PXDC1 RALGDS DAG1 MGRN1 PBX4 ZFP36 HMGN2 ATP2B1 EOLA1 TBCD HDGFL2 MAP3K3 KCTD9 MED25 ATXN3 TAF15 ATP5MC1 TNFAIP8 ABI1 SIK2 CTDP1 TMBIM6 UBXN4 KLF2 LY96 AKAP11 SPHK2 ZNF70 CNOT11 TRAF7 SIPA1L1 EGLN2 SLAIN2 RRBP1 MBD1 PHF1 TMEM143 APEH TRAPPC3 SKIL KAT6B C1orf174 H3-3B ASGR2 SASH1 CBX5 MYO1C PI4K2A VOPP1 DDX6 NPC2 CAP1 PPDPF DESI1 SLC1A4 PCF11 SPTBN5 RELA HNF1B MIIP MMAB MYBPC2 TMEM41B WBP1 AP2A1 GNB2 NAA40 TROAP KCNC3 THEM6 MEX3C TRIM69 SIRT3 TNIP2 ZCWPW1 RUVBL2 LYPLA1 HAAO UBE2B HSP90B1 TUT1 NR1D2 DPP9 ZNF367 SCAF1 ZNF594 OSBPL2 TNFRSF13C SETX CNNM3 LEPR SYPL1 NINJ2 ZNF217 RNF4 HCK HTT DHX9 SHARPIN CBX7 MOB1A FOSL2 RPL36 ZNF555 YPEL5 MGME1 ANO10 MIGA2 GUK1 ITPKB TUFM CIB1 COX18 TECR BAP1 FANCD2 NLK SECISBP2 TLNRD1 TSPOAP1 PITPNA THAP12 CCDC88B CCDC9 XXYLT1 KLHL21 ASXL1 LARP7 SF3B6 SUPT4H1 GAP43 PHF20 ANTXR2 C12orf57 PPP6R3 ALG2 NEMP1 HMGN4 DNPEP ARL4A NAMPT AKAP13 IBA57 DPH3 ZNF608 CDCA8 TNFAIP3 PAIP2B NGRN AKNA AHNAK UBE2N ANKRD10 PTPN1 BOD1 STK17A TMED1 LNPEP HP1BP3 SLC2A1 ADORA2A TMEM130 EFHC1 GLUD1 USP1 HACD2 PPP2R2A SLC25A23 PPCS CD164 CKS2 HMGB2 SQLE ZNF267 KIFC2 ELL FAM234A TRAPPC12 EEA1 UBE2S SMARCD2 SELENOI CCDC61 APOLD1 HNRNPA2B1 ADK SVBP PAPSS1 FCHSD2 CBLN3 COQ7 ILF3 SERF2 CALM1 SKI DNAJC27 C17orf67 ICE1 CXXC5 LRRC23 KLF14 ZNF318 RALGPS2 SNED1 NAA35 MIOS SLC17A9 MCM5 STAG1 IFT172 BPGM SLC39A10 PASK TOMM40 IL19 VAPB NDUFAF3 TBC1D17 LENG1 OSBP AZIN1 GSK3B PPP2R3B CDK2AP2 NDUFV1 PIM3 MKNK2 INTS7 SRF IGF2R PER1 DNAJB2 DNASE1L3 BRPF1 MPC2 TMEM141 WBP2 KDM2B SLC9A1 SNAI1 DMXL1 TLR9 STT3B ZFAND3 PRR11 SPATA3 U2AF2 SPSB2 EEF1D PEAK1 XPO1 LTN1 COXFA4 USF3 STK10 NDUFAF6 HNRNPH1 RRAS TBCA GGPS1 GH1 SERPINB1 DENR POLR1H ALAD TCF25 PARK7 FSTL3 ANXA6 EVI5L TAT PIM1 NDUFS8 CNOT3 RPS6KA1 EIF3D MLLT6 IL21R DNMT3A FAM220A ARL5A IL20RA MRPS23 LRRFIP1 QTGAL MEF2A RCL1 GNL2 B4GALT1 YTHDF2 PTOV1 MXD1 B3GNT5 RILP CHD2 PARP15 PDE7A ABCD3 GRN EIF4A1 RSBN1L SYNGR3 PTBP3 ERF PPP1CA CNTF ANK1 EIF4H NLRP3 MAPRE1 ZFPM1 FAR1 TDRKH GNG7 LIN54 ACTN4 MDC1 EDEM1 KIF2A POLM PIGW ING5 PLEKHA3 DAZAP1 CSRNP1 ARMC5 SELPLG AGFG2 PCCB MRPL38 SF1 ZBTB5 TMEM170A HYAL3 SYNCRIP FAM53B GCSH CPNE2 WWOX LMBRD1 USP5 RBX1 ALKBH7 EZH1 DDX42 SENP2 ING1 CYCS KLF16 MPHOSPH9 PARP6 SHOC2 ANKRD46 SLC35A4 GZF1 MTDH RRM2B SLC20A1 UHRF2 PHF13 MIER1 HYCC1 RAD52 ZNF25 WDFY4 SYNJ2 FAM76A PPME1 CLCN6 FEM1A TRAP1 FANK1 UGCG MXI1 PUF60 CTSZ HASPIN CTDNEP1 MORN3 CD80 USP9X TLE4 SNTA1 RAB1B

Column: NIHMS1928283-supplement-2.xls-Pred_Genes_Arrest_not_Resting-predicted_linked_genes
Caption: contained 161,800 ATAC features on average, including >200,000 unique peaks (Figures 1 and S1A-S1D; **Table S1**)
Genes (169): PILRA PRDM10 HDLBP SYVN1 PROS1 ANO8 TPM2 RHOQ TRIM26 MAP3K21 MAT2B ZFAND5 USP20 REPIN1 ZFX PAK1 NASP TMBIM6 NFIC ATP8B2 UPF3A MTHFD2 LIMK1 IQSEC1 PATZ1 MAP3K1 CCNL1 CDV3 MFNG USP9X SGSM3 PHLPP1 AMZ2 SLC35E1 FUT8 ZMYND11 ZC3H3 SMG1 TMEM248 PTGES2 CXCR4 ANKDD1A DYNC1H1 WNT16 RABAC1 DPH1 TFAP4 APOLD1 ZBTB1 TRIM8 TIPARP CYTH1 KMT2A CCL27 ARPC1B TSPOAP1 GPR108 ARL4A RIPOR1 SLC43A2 LYL1 PLXNC1 ANO6 THAP11 UBE3A UNC93B1 CSK OSBPL8 SYT5 S1PR1 MAP3K5 PPIL4 ARMC5 SLC38A2 PSD2 NAP1L1 SNTB1 KRI1 SOCS3 CD248 ACTR1A PNPLA2 RPN1 DGKE DIPK1A PFKP TMEM131 ACY3 VIM TRIM27 ZBTB7B NAA15 HMGN2 CPEB2 SORBS3 H2BC21 ATG13 HCST BCOR SGMS1 RAD51B PSPC1 TMEM160 TNFRSF14 DOCK10 TRIM39 SAMD4A IFI30 SLC15A4 HINT1 SPCS3 HLA-B MGRN1 TLCD2 ZNF827 ACTL6A N4BP3 WHRN FBXL19 SLC71A1 TUBB4A MRPS31 SLC7A1 WAC JUNB PRKD2 PLEKHA1 EMC8 CSRNP1 ZNRF2 EDEM1 ARHGAP27 TMEM64 CUTA SLCO5A1 ST3GAL5 SHCBP1 FOSB KAT6A TPM3 MED17 DDHD1 SKAP2 C1orf174 HSP90AA1 DDAH2 ZBTB4 RAN CKAP4 SLC39A10 PSMD8 YWHAZ BTG2 SCRN1 AZIN1 EPC2 PHPT1 OTUD1 VAPA ZEB1 TBC1D22A RPA3 RNF4 TNFRSF12A UBE2Z NBDY CCDC88B CEP44 NPM1

Column: NIHMS1928283-supplement-2.xls-Pred_Genes_Resting_not_Success-predicted_linked_genes
Caption: contained 161,800 ATAC features on average, including >200,000 unique peaks (Figures 1 and S1A-S1D; **Table S1**)
Genes (1801): MIB1 PTPN2 CACFD1 ABCA5 NR3C2 EML5 HTT SLC20A1 PTPN12 ICE1 EEA1 ASGR2 DCPH1 NEURL4 PDCL3 SLC25A42 FXR2 ANKHD1 DNM2 ZNF395 RBM17 NHEJ1 HINT2 ATP6V1G1 FBXO33 G3BP1 FOXO1 OGA ZXDC NSUN2 PAXX RAPGEF1 TRIM69 PCNX4 VARS1 AKTIP SLC35B1 HSPA8 SETD3 ENTPD6 KDM7A MXI1 ARL6IP5 GNG7 BRPF1 RAP1B RNH1 ST6GALNAC4 TGFBR1 CPQ RCN2 HDGFL2 ELOF1 GPR3 CD47 CCNL1 SPSB2 MDC1 RBM7 VMAC ALKBH5 TAF15 WDFY2 TRIM38 H2AZ2 PRSS2 KIFC2 ING5 SLC35A5 EVI5 BAD LRRC8C MS4A1 INTS3 PGRMC2 LONP1 CLPTM1L NFKB2 RBBP6 CASP9 EML6 SPIDR TAB2 RPS19 QKI CALR GATAD2B GTPBP1 C15orf62 WNK1 RILP ACTR3 CD24 REEP3 EIF5 CCDC6 PWWP2B WDPCP DEGS2 CHD7 CNR1 GTF2A1 CCR6 HBP1 DIPK1A PPP2R2A CABLES1 HMGN4 RCOR1 TENM4 ENHO CALM3 TADA2B CHCHD6 HNRNPA0 TP53BP2 APOBEC3H ZMYM2 ZNF143 ZFAND3 C11orf52 MIDEAS ARID1A NADK2 ID3 KIAA0319 CNOT9 SMARCB1 ADAM19 MKLN1 TUBB4B HTRA4 ZBTB7B ZNF652 ADORA3 CHD6 APOLD1 ARMC5 TTLL4 PIK3R1 MESP1 ARPC5 CDK9 LPCAT1 QSOX2 FKBP2 TMUB2 OGDH TSPAN3 C1orf174 PTPDC1 COQ10A SP1 MTFP1 DUSP10 BTG1 TNS2 STK17A PRR14 NOC4L RSBN1 USP5 CDC42BPG BORCS8 HYAL3 WNT10A H6PD HNRNPD STRN NUP98 CDC73 MEPCE ZFP36 SLC35A4 SLC25A19 COMMD8 GNGT2 UBE2Q1 KMT2C ARID1B CLEC2D RUVBL2 INPP5F ZNFX1 PBX4 CGGBP1 AKAP8L AKAP13 COX18 TGIF1 DHX9 RGS2 GSK3A ARRDC3 ZBTB18 TP53I13 ZNF160 CCR7 ZNRD2 SET CCSAP KPNA2 ARF6 MYORG ELL SQSTM1 AGO1 EP300 P4HB PPIA HP1BP3 MOB3A PES1 TRMO HSPD1 TSEN34 TARBP1 CD82 GAA CBLN3 TIGD2 AKIRIN2 IRS2 TCF3 CMIP USF3 CELA3A ABI1 ROPN1L IL17REL ANK1 ZC3H6 UBP1 ZNF80 LARP7 ZCWPW1 PDXDC1 AP3M1 SHMT2 CAPN15 MTMR12 MLEC SNRPD2 TRAPPC3 SIAH2 IER2 TENT4A TNFAIP8 TFE3 RSRC2 SYTL1 RNF227 TOLLIP FLNA KPNA4 GPR183 SPMIP4 FAM20C NFKBIA DNAH1 EHD1 KAT6A RERE ILF3 PRNP USP3 CAMKMT SPAG7 LMNA MPC2 EXTL3 C6orf62 DUSP8 SPG21 MEX3A COQ8A CPEB4 ZFP41 SLC16A13 TAT ARL4A NDFIP1 ROR1 ZNRF2 IVNS1ABP KMT2E RXRA EZR TP53I11 CNOT1 RND2 MARK2 IFNGR2 DENND5B F13A1 TNRC6C SNRPA CCDC107 FXR1 CFAP418 ZC3H4 NAA35 PRR3 AGO2 TDRD7 DEAF1 CDV3 PIP4P1 VRK2 TNFRSF18 DENND4A LIAS SLBP TUBA1A PINK1 ZBED5 PKDCC PLA1A ARL4D FEM1A PCGF1 TMEM106B DTNB B9D2 CELSR1 AMPD3 METAP1 LCP2 NRF1 RASSF2 ZNF70 COQ7 SFR1 NQO2 GRK6 SLC2A11 ABCD3 RCOR3 GARNL3 CRB2 BET1L TBCC HSPH1 TRMT61A ZNF775 PIK3CD EBAG9 IRF4 STX7 NUDT3 CNOT8 KLF3 EXOC6 ANAPC15 LSM14B CKS2 TESK1 PPP1R13B LMBR1L TLK2 PEAK1 EDEM1 FBXL19 C19orf73 RAP2A OSGEP TSC22D1 AKAP11 ARFGAP3 STIM1 SMG9 KLF13 SLC5A3 ADD3 SLTM NDUFV1 ARRDC1 DAZAP1 SARAF MIB2 ASB7 PPP1R12B HILPDA MSL2 GFER B3GNT5 MRPS18B TSPAN5 TOX4 CCDC154 MTMR6 RFX3 NPHP3 RSRP1 RAD23B IFT25 CREB1 ITIH1 PCIF1 PBX3 RAB22A ABCB10 XPA YWHAQ ZNF665 PPP1CB TIGIT NOP56 RANBP6 NR4A2 EIF2AK3 YPEL1 CCNG2 PPCDC FOXN2 TDP1 BACH2 EML4 AFTPH ADORA2A SORD SIRT5 KRI1 ZNF837 BIRC3 ZNF487 CRYZL1 SIVA1 EEF1D INTS6 EIF2A KIFC1 ZNF771 MAP4K5 FAM187B DENND3 EMILIN2 RPLP0 GLRX3 BRSK2 LIMK1 SMARCA4 SOCS5 KLF11 PRMT3 YPEL5 KANK1 SYNRG ZFP36L2 PRDM8 RASA2 RAET1L RELT PLXND1 TESK2 CBLB MEF2D XTBD1 CACUL1 KMT2A SMARCE1 TECR DAP ZMYND8 PARP16 EIF1 SNTA1 HLA-DRB1 CRY2 PLEKHM1 PSMD3 SLC39A13 CALM2 GLDC TCF25 AEBP2 SIPA1L1 CD37 TRIB2 TMEM121 MTHFS TIPARP HHAT RSU1 HRAS CTCF RALGPS2 LARP1 GNG3 SRCAP NAA16 GSAP GRK5 SLC25A45 INPP5D HNRNPU BACC1 LEPR BACH1 HSPA5 GSTZ1 TMEM263 ORAI2 RXRB CLK4 SELENOF OMA1 SAFB2 PATL1 SHARPIN SUPT3H TGM3 TLE3 ATP5F1E AK7 CYSRT1 BCAR3 CCAR1 FBXW7 PRSS8 BPHL CC2D1B CD80 FOXN3 CXXC5 TRAPPC9 ADAMTS7 SPHK2 AFF4 CALML6 ING1 GNPTAB POLG DUT GRK2 LHPP TAPBP ZSWIM6 CHCHD4 ZNF592 SLC9A1 ATF2 ACTG1 RCAN3 STRBP KRAS DCAF17 TCAIM RYBP RIPOR1 UBE2M ACTB SP4 KCNN4 FADS3 CD164 GLRX5 SSC4D SMNDC1 CHCHD7 DHX35 CREB3 MSH6 DENND11 CDK4 VPS26C MARF1 SVBP LRFN3 UBE2G1 VPS35L WWOX FUT8 GNB5 LIMD2 POMT2 HNRNPL CXCR4 FRMD8 STK35 HMGB2 MXD4 NMUR1 AZIN2 BCL3 ENDOD1 VPS35 UBAP2L RBBP4 SMIM1 CDK5RAP1 FAR1 ZNF7 PCF11 NADK MAP3K21 PFKFB3 LPAR5 SKOR1 C1GALT1 ADI1 LRRFIP1 BAP1 RTN4 GNB2 FNIP1 DRAP1 HMGN2 SEL1L3 STARD10 CHSY1 SERTAD2 PPA1 POLDIP3 PKM DDIT4 RANBP9 TMEM150A WARS2 ZDHHC14 CYP11A1 RIPOR2 PER1 MAT2B DERL3 MCMBP DECR2 DESI2 LMLN SH2D3C PWWP2A CBFA2T3 SYNCRIP KDM4B ODAD3 PTBP3 MANBA HSPA13 MPV17L2 NDRG1 KLHL32 NAA38 SCO2 EZH1 FAM53B PTPRS RELA DNAAF2 SAMD4B UBE2B TBC1D2B LRRK2 SNX11 NGRN MRGBP LMO4 RAB1A DGCR6L CD83 SLC41A2 ROM1 RAPGEF6 DCAF11 RNF126 TMSB10 PLEKHG7 ZNF382 RBM15 TMEM167B PPP1R18 CTNNBIP1 PIM1 USP25 MOXD1 HNRNPR SPEN BKGD HHEX IFFO2 NCK1 APH1B VDAC2 NFATC3 SLC25A24 RETREG2 CERS4 TPK1 KCNC4 KDM6B OSBP QTRT2 PJA2 RNF149 RFFL FOS RBM8A LNPEP PURA SLC60A2 HNRNPC SWSAP1 STX5 YTHDF2 CYP2W1 ABCF3 UBE2I CHD9 TMEM131 NR1D2 SLC45A3 NAA50 IDH3A TMEM64 EIF4A1 AFF1 ZNF287 FASLG NAGK SKI STT3A ANKRD13D MORC3 ZNF33A TEF EIF4H GATAD2A GPR157 PLEKHG2 RPL18A KLF2 ZNF688 GKAP1 ZNF274 COPS4 ARID2 ATF7 PTK2B ADSS2 RHOG HOOK1 RAVER1 YWHAH SPAG6 IRF2BPL CAND1 ANAPC13 CROCC SGPP1 TMEM229B CEP95 MLST8 CREM CNOT4 NEIL2 SOCS3 TRPV4 GPC1 LRRC8B ZNF318 RGS3 GPCPD1 TRAF7 ARRDC2 KCNRG SOX30 ZNF692 STN1 RFX5 GZF1 REXO1 HECTD2 WDR81 SOAT1 ELOVL5 VCPIP1 COMMD3 NRIP1 MELK PRKCE SH3BGRL3 KHSRP TMEM170B CCN4 PABPN1 TMEM170A ACADVL SEMA4B ARMC2 EEF1G RUBCN TMBIM6 CLCF1 MAP3K14 RAB33B ADK RHOF EGLN2 MYO1C WRNIP1 MCM5 NAA40 TRAM2 SUCO TEX44 RARA BRD2 MORC2 ARNT SPINT2 COX20 ACVR1B GSR FIGNL2 ALOX5AP RNF130 ETS1 PPP2R3B ZNF706 CCDC102A NUAK2 CIC IL21R LONRF2 PUM2 RAN MTMR9 SCAF11 ERV3-1 METTL25 NSD1 PITPNB KDM1B B3GALNT2 CEP19 TLE4 IRF1 SPTBN1 HIF1A RMDN2 PYCR3 EIF4ENIF1 FKBP5 MKNK2 MADD CBX5 ACO2 H3-3B DENND4B CRYGS RAB10 MYC BABAM2 VPS13A DAD1 NUCLEOLIN PAX5 ARHGEF16 NABP1 TSSC4 DHX34 TBC1D10B PHF13 CDKN1B MAP2K3 ZNF555 ATXN3 ANKAR SAMD1 HNRNPUL2 PIK3CA AP3M2 NFATC2IP TOP1 TASOR DUSP4 INSIG1 WBP1 GPBP1 R3HDM4 BCLAF1 CCNYL1 H3-3A WHAMM B3GLCT MED13L FARS2 SPAST ING2 ZNF335 PPIF SOS2 AFG3L2 SHPRH EXOSC5 FAM76A ASH1L SWI5 FXYD2 CLHC1 CS WSB1 KDM8 ATP5MC1 GMEB2 UACA JARID2 POU2F2 TPCN1 CCND2 RAB1B BZW1 RNASEH2B TSC22D2 SARS2 CTIF GPAT4 ABHD5 SYS1 ZNF740 POLR2I VOPP1 LRIG1 JUNB TOB1 LYL1 EDEM3 MYH9 EPC2 TRAF3 ZSCAN30 TTLL10 SP3 MGA LBR RETREG3 MAX MTCL1 LGALS1 ZFAT DYRK1A TAF8 DMXL1 TNRC6B TOM1 ALG2 TMEM242 ISOC1 ASF1B BHLHE40 POU2F1 CEBPG OTUD1 NAP1L1 SKIL PTMA SELENOO TMEM219 CDCA4 RPS6KA2 ADNP SUMO2 CEP126 CYLD TUT4 TBC1D8 RAB8A TEX22 NUFIP2 STT3B MAP3K2 CTNNB1 LENG1 EPB41 ETFDH MOG RFX1 EEF1A1 NEK8 C1orf159 TAOK3 FOXK1 SESN3 SHISAL2A ANKRD46 MAPRE2 CTBS GRAMD4 PHF3 GTPBP6 CYB561D1 ODC1 SLC2A12 ZCCHC24 PEG10 PHF1 CLCN6 SRF SLC39A6 RNF103 REV1 STARD5 GNAS CGNL1 CD55 TSLIG3C FCHSD2 CARNMT1 GNAZ SKAP2 RNF7 METTL9 KAT7 RAB37 LSS RMC1 IFI30 MIS12 VIM TM2D3 ATP5PF UBE2J1 MAP3K1 UBE2R2 IFI6 KCNN1 CD74 THAP12 CNOT11 SUSD6 CXXC1 NAPA DDX17 TULP3 EGR3 SLAIN1 SWT1 ZNF341 CD79A UBE2S USP14 HEBP1 ACSBG2 TBC1D17 GNB1 TRIM27 SCAPER ARHGAP25 CAPRIN2 FBXO42 H1-1 CTBP1 STK25 LRRC37A3 OS9 AGPAT5 CEP120 SLC35E4 KCTD6 ASNSD1 PLK2 ITPKB SMIM13 MZF1 NMT2 GSK3B SYK RASGRP2 AP2A1 RNF6 NTNG2 BRI3 SIPA1 SERTAD3 NFATC2 CHD2 FURIN ATP9B FLYWCH2 ARF4 PRKAG2 HNRNPH1 CSK HEXIM2 SLC3A2 DDX18 PIP4K2B CIRBP COX7A2L IER5 SPART GSG1 PLEKHO1 THAP7 U2AF2 ERC1 IRF5 VAPA OXSR1 NUDCD2 SMG1 SETD5 SERF2 MLLT6 PHF10 HNRNPH3 HMGN1 PPIB MLH1 CKAP4 ZNF48 LRCH4 ELMO1 C17orf67 INTS10 BMP8A HMOX1 PDCD5 AMZ2 TNFRSF10A EIF2S1 OGFRL1 PRR12 THAP5 C2orf42 WNT7B TMEM250 ROCK1 ZNF141 PER3 TDRKH TUBB RAB14 WIPI1 WDFY4 RIPPLY3 TBCA SIAH1 WDTC1 UBE2D2 IQSEC1 MKI67 NOP16 RPL36 EEIG1 RNF38 SEC16A DIABLO PARP6 CYBA METTL21A STIP1 FMNL1 TENT5C LARGE2 D2HGDH DCK MZT2B NAA30 EMP3 STAG1 CBX7 VAPB ECE1 TRIM8 SF1 CCDC85C RBM23 CYBC1 MAP3K8 ANTXR2 NEB RNF2 ERCC1 NEDD4L FABP2 MIER1 CSRNP1 HNRNPK ATOSB PAGR1 CHST15 HSP90AB1 RNF34 WHRN NANOS3 DUSP1 HDAC4 MIDN FBXL5 ZNF621 EFTUD2 RAB6A PAIP2B JAZF1 HERC4 RNF170 PLK3 TOR1AIP1 SF3A2 NFKBID MEMO1 MON2 PDP1 CALM1 ZNF664 MYPOP PHF19 EOLA1 RAB35 TPR PCBD2 RAP1GDS1 SYPL1 EIF5A UNKL LIAT1 SREBF2 GRB7 ILF2 SWAP70 CHPT1 SCYL3 CRADD REL FUZ TAMALIN SYT7 USP12 USPL1 TXNDC16 CEP68 IZUMO4 UQCC2 ZNF296 HNRNPA3 SLAIN2 TRIM41 GALNT10 NR3C1 PIGP PIAS4 ZNF398 VKORC1L1 SLC66A3 TMEM143 SQLE ZBTB7A DTNBP1 NFKBIE RASGEF1B RPRD2 ADRB2 POLM GGPS1 RAB3A ZNF787 AASDHPPT PRM1 XPO1 SDK1 QTMAN ZBTB14 PRMT2 TPGS1 GALC HIP1 UVRAG DNAJC21 PROC DOLPP1 KLHL21 CCNT2 TNFRSF13B LAMC1 E2F5 FAM117B UCKL1 SLC12A6 CANX ERBIN FGGY KCTD9 ERP29 MARCKS EGLN1 RBM38 SLC25A29 RAD52 CKS1B NTMT1 TGFB1 KAT6B SH3GLB2 COPG2 TRAPPC6A JUND SETBP1 PER2 PHLPP1 RAB30 SDHA AKAP8 HIVEP1 TRIM28 GATA5 DCTPP1 CTDNEP1 EIF4B SNX3 CIB1 ZNF473 CCDC97 PHF23 HENMT1 PPM1B AUTS2 UNK ST6GAL1 COX4I1 EIF3J SMPD2 NFE2L1 PCBP1 GH1 UPP1 TTC7A POU2AF1 LCN6 MAP1A ACTN4 PLPP1 RNF139 RBX1 SAYSD1 HIBADH TMED4 SLC43A2 SELENOI ACTR10 PTBP1 ENPP6 FMC1 SH2B3 GUK1 TMEM259 TMEM59 ZC3H12D SP2 TDG KLF6 CASZ1 FAM20B JPH2 ESYT2 ZFP36L1 PPP1CA ATP13A1 WEE1 ZBED4 ARV1 LY9 PCNX3 HNRNPUL1 DRC3 CSTF1 ATM PLXNA1 RPS12 LSM4 KRABD3 BPGM TNFAIP3 HRK TBL1XR1 DIAPH1 BROX PTP4A1 ANKRD12 BICD2 CTSZ ACD NFYA BTG2 MINK1 MBD5 TARBP2 DNAJB2 QTGAL PARD6B TSLIG3A RNF4 PPP2R5A SIDT2 SFXN5 PABPC1 RPS6KA1 TEX264 RGS19 PAPSS1 USP1 RNF223 GART RAB11FIP1 TWSG1 GLUD1 HCK STARD9 FANK1 ARL2 RAB11FIP4 MYO9A MNT COXFA4 MIA2 IRF2 MAN1B1 LBH PCGF5 TRAF3IP3 PDLIM1 BLK STAT3 MTIF3 THRAP3 TUT1 WAC ZNF25 CYB5A AAGAB FRG2C MICAL3 WDR74 PPP1R9B FBXO11 BCL2L11 NINJ2 DRAM2 C6orf120 MAP2K7 ACTR5 PITPNM1 NUP210 MRPL34 PEX26 METTL13 P2RX1 MAN1A2 GPER1 HES1 STK17B DOP1B ABLIM2 PIK3R5 METTL2B PHF12 SLC16A4 CDC42SE2 ATP2A2 SLC2A8 MMACHC USP22 SNRNP70 KPNA3 DEDD2 LRRC37A ADA2 ZBTB24 MYL9 IGSF8 PISD RTP5 SYCP3 EIF4G2 CDS2 PNMA2 THAP11 GAP43 CDC42BPB TTC7B CARD19 NEU1 HPDL TMEM156 ZBTB12 UCP2 FYTTD1 TMEM18 SF3B5 NCK2 PRCC BCL9 MPP7 ACTR2 TSPAN14 CCAR2 NFIA WDR19 GSDMA ARL5A HDAC7 MADCAM1 DUSP22 MYO5A LPIN2 PARK7 SLC9A8 DUSP28 STAB2 PCM1 TADA1 HMGCS1 CRELD2 DCUN1D2 CDKN1A CAPN10 NGDN DDIT4L NPBWR2 SCYL1 CBFB CYTH1 APLF SH2B2 GOLGA7 ARID4A SEC14L1 UBE4B DCAKD MPHOSPH9 TAGAP ANKLE2 CHRAC1 SNAPC2 KHDRBS1 BCL2L1 USO1 EHBP1 STK40 HDGF HAAO KATNB1 SSH1 CASP8 KBTBD8 KDM2A CLIC4 ERF EEPD1 CASP2 ADIRF PTPN1 RRBP1 CAMK1D MAPK7 ZBTB5 COX10 GSPT1 PDE7A KDM2B ZBTB42 NPM1 LIPA RCSD1 NDEL1 ZNF217 BBS12 KANSL1 EHD3 HMGA1 CACYBP KMT5C FOSB CCDC12 AKNA ANXA2R NFYB CAPN7 LPP CEP85 SLC2A1 MEX3C IMMP2L RPS16 TRIM24 STRIP2 FAAP20 PITPNA PTPRJ CNNM3 FOXD4L6 REX1BD ZSCAN18 CIPC BAZ1A GNA13 PACS1 ZNF783 AREG FDXR TLR9 IL24 HEXIM1 CLSTN1 CXCR5 CARM1 MCHR1 STIM2 MTMR4 PAICS MRPS27 PKNOX1 PLEKHG1 TXNDC11 MAP3K3 SMDT1 SLC48A1 NDUFA6 CDK2AP2 ECI2 SHOC2 HAPSTR1 B9D1 TMEM42 SMAD3 MAN1C1 SEC11C CDC14B NR4A3 B3GNT3 MGME1 ATF7IP PCCB PHRF1 SLC35D1 BNIP3L ZC3H12A SHF ITGA4 FOXO3 ENSA ACIN1 RPS6KA5 DDIT3 HSP90B1 ANKRD10 CDK19 CD58 CHD1 JUN TARS3 SBF1 DCAF1 GPI PRSS38 JADE2 HMGXB4 KMO LFNG CYTH2 H3-5 SPTAN1 PPM1A THNSL1 DPY19L1 TEDC1 PELI2 TMEM65 DICER1 UXS1 PHLDB1 MED25 RALGDS RALGPS1 POR RIPK1 UBAC2 FAM76B FMNL3 BHLHE41 AGTPBP1 GPX4 ATP5ME RNF225 TENT4B MALT1 PLCD1 GPR68 MTSS1 CETP PPP2R5C USP9X PLEC MMS19 KIF22 ATP2B1 KDM3A SEC61A2 AZIN1 P4HA1 UBE2D3 RBM39 SLC4A7 RAB5B MBD1 LYPLA1 WDR5 COX14 RHOQ PHF20 CD44 ADGRB2 PLEKHF2 PRR11 TRAPPC8 RAB28 CTDP1 ADAMDEC1 PPP2R1A SLC39A10 KLF12 CD81 STH PAXBP1 IFT27 ZNF672 PLEKHA1 FUBP1 ASXL2 IBA57 CDYL HAUS8 SLC25A28 RNF5 CDIP1 BANP PTGES2 FBXO45 RPS11 SLC6A6 RPS24 ARFGAP2 CNOT3 SERTAD1 SLC37A1 PACS2 RHOA ANKRD44 MYL11 DBP PPP3CA SIK3 MBP USP42 KCTD7 TLE1 NCOA2 NTAQ1 ATAD2B NBPF1 PARP1 USP48 EBI3 ZNF497 TMEM130 CLPX ORM2 SLC30A4 UBE2Z CCDC110 RPLP1 SIRT1 ZDHHC5 HNRNPA2B1 TSTD2 CHAF1B GPR146 B4GALT1 HERPUD1 CLDND2 RANBP10 CAMSAP1 UBE2L5 ZBTB17 CGN POLD4 DRC8 AHCYL2 PPP1R15B LRRC8D APLP2 STARD13 LRRC27 ARHGAP24 HLX GABARAP AKT2 PSD2 FBRSL1 SEC22C CEP131 PPP2CA
